Paper: PMC9637478
Gene lists read by software from the paper's tables and supplementary files (Rummagene). Names were converted to human gene symbols, whatever the organism studied; row order is not kept.

Column: IJD2022-6858088.nxml--Unnamed_0
Caption: physical property can be enhanced with mechanical mixing through an amalgamator and ultrasonic agitation (**Table 3**)  Minimum, maximum, mean, and standard deviation of the compressive strength of the groups [50]G1G2G3G4G5G6G7G8
Genes (6): BAG6, C6orf47, CLIC1, GPANK1, MSH5, PRB3
